Paper: PMC8390679 (part 1 of 2)
Gene lists read by software from the paper's tables and supplementary files (Rummagene). Names were converted to human gene symbols, whatever the organism studied; row order is not kept.

Column: 41467_2021_25186_MOESM4_ESM.xlsx-DEGs_WT_d14_amnion1_amnion2-gene_name
Caption: See also Supplementary Figs. 1–5 and Supplementary Data 1–**3**  Supplementary Data 3
Genes (143): MDH1 UTF1 CAPN2 PM20D2 HOXB9 CDO1 WNT5B SPTBN1 HEY1 UCHL1 MT-ND2 GNB5 TMSB10 MPC2 OLFM2 GLDC SNRPN GABRP MAP1B PALLD BAALC PDLIM2 DPPA5 TPM1 HAND1 ANKRD1 JARID2 MT-ND1 P4HA1 HOXB6 MT-ND5 TMEM139 FUT8 DPYSL3 NMRK2 TSPO CASP3 SERPINB9 MT-ATP8 KRT8 MDK L1TD1 ISOC1 TBC1D30 HOXA5 KHDC3L FABP7 EPCAM SNAPC1 LAMB2 NEFM GDNF SLC7A3 SERPINH1 MEIS2 TDO2 CADM1 SP5 MT-ND3 FBXO2 MT3 SGK1 CHCHD10 SLC2A1 EZR S100A10 CA12 CTHRC1 TSPAN2 MSH2 TMEM59L PDLIM1 CD99 SMS FAM221A PCDH17 TMEM45A ID3 TBX3 LRRN4 SESN3 WLS CDX2 KRT18 MEST TSPAN13 TAGLN2 ENO3 PEBP1 APOE COX4I2 FABP5 STRN SCNN1A ABHD12 MOGAT1 RSPH3 TCF4 HAPLN1 SHF ISL1 KRT19 CDH3 PRTG TNFAIP8 SSB EPAS1 MYL9 LIX1 CD70 MT-CYB PTPRZ1 B3GAT2 LYPD1 PCDHAC2 ACTB CD24 FOXH1 HMCES PTMA PALM2AKAP2 FN1 EPHA6 CDX1 SPNS2 MT-ND4 DSP HOXD4 PGK1 TAGLN MT-ND4L DENR PLAAT3 BST2 HACD1 APP DLX5 SCN1B PDPN PTK7 WNT6 CAMK2N1 VTCN1

Column: 41467_2021_25186_MOESM5_ESM.xlsx-KDM5B-Members_of_the_KDM5B_regulon_as_identified_by_SCENIC
Caption: See also Supplementary Fig. 6 and Supplementary Data **4**  Supplementary Data 4
Genes (111): CCDC181 ATXN7 UROD POR CMBL REST ZBTB11 NFE2L3 ST6GAL1 CEP85 AGTRAP ZBTB8A ISG15 CENPH SFPQ OTUD7B WARS2 VPS50 TMUB1 UBE2G2 ATG4C RIT1 IQGAP2 EVC2 GSK3B NAPEPLD MLF1 PFKFB4 ZRANB2 COG2 TFB2M DISP1 RAPGEF2 PALLD SHC1 ASPM LRBA SRRM1 CCDC39 ALPL RUMY2 ZNF445 UBN2 SDE2 TBCE HENMT1 RAI14 RBM15 FBXO42 NOL9 LAMB1 RIMOC1 TMEM222 MACF1 SBDS HLTF CMTM8 ABCD3 SETDB1 VPS41 LFNG INTU PHTF1 CLSTN1 PURB CAMKV MRPS6 FNDC3B LGI2 NBEAL2 MXD4 LRRN1 RAB42 PEF1 COPG2 NIT1 POT1 PIK3R4 G3BP2 TADA3 NPTX2 HEMK1 MIER3 CEP70 RPL4 SVBP CDC7 CNTNAP2 GABPA PKD2 EPHB3 YIPF1 MNMIP1 ZNHIT1 GNL3 DNAJB6 DUSP23 RAF1 ARL4A MEPCE DNAJB14 CFAP97 WDR48 MEGF6 KCTD3 GATAD2B DDAH1 TRABD2B ZC3H11A TEC QSOX1

Column: 41467_2021_25186_MOESM5_ESM.xlsx-KDM5B-Unnamed_1
Caption: See also Supplementary Fig. 6 and Supplementary Data **4**  Supplementary Data 4
Genes (111): SLC25A33 PFKL HNRNPU NDUFS5 NSG1 WDTC1 FRYL MIXL1 UQCRC1 PNPLA8 PCGF3 PPP1R35 ZBTB8B CISD2 FNBP1L SERINC2 MARCHF6 RFC4 SNRPE ECT2 STIL PMPCB NUP133 BUD31 GNA12 ZBTB17 PCNP CNKSR1 SRP72 SH3D19 KLHDC9 ZNF644 DLGAP3 ARPC4 RPSA DRAXIN TFRC RPS5 SETD2 RAD54L2 KIFAP3 GPBP1 INTS3 ZKSCAN7 FIS1 FUCA1 THRAP3 ARF5 FBXO28 GADD45A PBXIP1 SH3BP2 FAM133B STRIP1 BMPER CDKL2 RPL32 FXR1 USP19 ARHGEF11 EIF4G3 POGLUT1 PTGFRN TRNAU1AP NAF1 MAGOH PLEKHG5 HSPA4L RBM5 WWTR1 PODXL KDM7A STT3B EIF2D SCIN TMEM267 WDR86 ARNT SLC16A1 ARHGEF16 APBB2 CBR4 EEIG2 VPS8 HIP1 RAD17 SUMF1 MRPS22 GON4L SF3B4 USP1 C1orf50 GPATCH2 ARID4B MRPL3 EZH2 XPR1 GFM1 NR5A2 ANAPC4 RAD1 GUSB SLC25A26 OSBPL3 ANKRD37 H2AZ2 RFT1 PYURF RPS8 JAM2 SPATA1

Column: 41467_2021_25186_MOESM5_ESM.xlsx-KDM5B-Unnamed_2
Caption: See also Supplementary Fig. 6 and Supplementary Data **4**  Supplementary Data 4
Genes (111): EXOC4 ADPRS IFT80 LMBRD2 ADD1 SREK1IP1 PGRMC2 PHC2 H2AC20 BHLHE40 PPCS ABHD14B SLC26A6 MYRIP IGF2BP3 SERBP1 ENSA PDIK1L TRIML2 SPEN ZNF277 VAV3 NEK1 CENPE NUP210 RBAK PFN2 PRKCD IFT22 DHX9 RCHY1 BSDC1 KDF1 NVL COX20 PPIA TSC22D4 SMIM20 NCAM2 TBL1XR1 WDFY3 SOX2 ZCCHC17 DNAJC2 KBTBD8 LAD1 RCC1 FBXW7 ZNF622 PRRC2C MAD2L2 IGSF3 RHOC KIF2C CPT2 UBXN7 ENO1 TMEM175 YY1AP1 SND1 USF1 ZNF197 CDK14 AKIRIN1 ZNF398 CRELD1 SLC5A3 SH2D5 PPP1R15B ZNF273 QTRT2 CD46 GSTM2 AVL9 PTCD1 TMEM128 RHEB BAZ1B DR1 KLHDC8B SNAPIN TMEM106B LYPLAL1 SENP2 CMC1 COPB2 MARVELD2 CMSS1 C5orf34 PAICS EFCAB14 L1TD1 ZNF326 NPY1R KLHL18 CPNE4 HERC3 HMGCL EIF4A2 TNFRSF25 LIMCH1 SLC37A3 PARP1 TTLL7 PBX1 RBM34 PKNOX1 PRCC CDK11B ADAR SEMA3F

Column: 41467_2021_25186_MOESM5_ESM.xlsx-KDM5B-Unnamed_3
Caption: See also Supplementary Fig. 6 and Supplementary Data **4**  Supplementary Data 4
Genes (111): DCUN1D1 MARCKSL1 PSMA5 EIF1B TBC1D1 CWC27 NUDC ZNF680 VANGL1 PHF14 PRKAG2 C21orf91 ACOT7 PDCD6IP RAB28 NSUN3 TMF1 DBF4 SMG7 TRA2B GNAI2 ABHD10 SLC25A36 TSC22D2 RNF19B PIK3C2B PCOLCE PINK1 RNF168 TM2D1 ASH1L NIPBL ITGB5 SLC30A1 MYO10 TBL2 AKR1B1 METTL25B ZMIZ2 CEP135 GALE PHACTR4 ZKSCAN1 SMC4 SNRNP40 TOMM7 PTPN23 MTOR TARS2 ZMAT3 CLCN3 RERE SLC30A7 PCNX2 DNAJC13 IP6K2 PRRT3 TADA1 SLC75A1 AGO1 MIB2 MOV10 ERI3 CTBP1 ATPAF1 ARFIP1 MKRN1 CUX1 FBLIM1 UBE2Q1 EOMES RBM28 ZNF282 GPX1 MIER1 TDRKH STMN1 FSCN1 FOXJ3 CNIH3 COL25A1 TSTD1 ZFYVE9 RRAGC ITSN1 EDEM1 OCLN TMEM33 ACP6 ZNF35 TNFSF4 IPO9 JADE1 LSM8 ANKRD17 MRPS18C TMA16 RPL29 LRRC8B BRD9 PSMC2 RAB3GAP2 ADGRL2 DESI2 SMARCAD1 PDE9A MTF2 LSM5 CCDC66 PSEN2 MRPS30

Column: 41467_2021_25186_MOESM5_ESM.xlsx-KDM5B-Unnamed_4
Caption: See also Supplementary Fig. 6 and Supplementary Data **4**  Supplementary Data 4
Genes (110): PIK3CA RPL35 ZDHHC18 KAZN RPRD2 TMEM69 NFYC KMT2E RPL22 NDUFC1 SLC30A9 POGZ PRDX6 RASA2 LYPLA2 ARHGEF26 TCTA BACE2 LARP7 MED18 BOD1L1 CENPK DMAP1 NTPCR UBE2T PTCD2 MOSPD3 PSRC1 ZSCAN21 CXADR BRAF WDR91 TMEM165 COXFA4 RAPGEF5 NSL1 HDAC1 IL17RD PUM1 SH2B2 HPCA NUP155 KIF15 SFRP2 UBAP2L UTP11 ZNF678 BASP1 TRIM61 BTF3L4 BCL9 KYAT3 PDE4B CLASP2 CLK2 ZNF746 CTTNBP2NL MDM4 TOPBP1 PARP8 DBT CRABP2 MAEA KLHL24 ADSS2 HPSE POU2F1 WIPI2 PER3 CCDC136 PHLDB2 TSPAN12 CCDC14 RNF2 TMED4 GART C3orf38 KMT2C KLF3 MRPL20 EIF4E AADAT ABHD11 SEMA3B VGLL4 RPL15 CHCHD2 C1orf115 PDCD10 F11R DMTF1 ETV5 RPL5 AUNIP CSDE1 TARDBP ZNF619 SMARCC1 GRPEL1 SURF6 ALAS1 GIPC2 UBR4 DAB1 TRIP13 DLG1 AGO4 PRKAR2A UBA3 ENAH

Column: 41467_2021_25186_MOESM5_ESM.xlsx-KDM5B-Unnamed_5
Caption: See also Supplementary Fig. 6 and Supplementary Data **4**  Supplementary Data 4
Genes (111): ARHGEF10L DSTYK TFDP2 HUNK PEX14 REPIN1 USP24 GNPAT COPS4 LRWD1 RFC1 NES CDCA7L IFITM2 TRAPPC13 KIT RPL36 GLMN TRMT1L EYA3 SLC50A1 MECOM HSPA13 NKIRAS1 PSMB4 ANGEL2 FCGR2C ARIH2 WDR70 B4GALT2 TACC3 BRWD1 TUSC2 NDUFS4 KDM5B DHX36 DPPA4 METAP1 YTHDC1 CHMP2B FNDC5 FUBP1 TRANK1 INPP5B SASS6 GNAI1 LEPROT TADA2B ACTR3B LMO4 PDPN EIF2AK1 TAMM41 ULK4 KCTD8 NRAS GPBP1L1 CLIP2 TAF6 CREG1 NRDC CENPL MITF HACD2 COA1 RPL11 LARS2 THUMPD3 ARF4 MFN1 RIMS3 DHX30 TRIM60 EIF3I PLRG1 VOPP1 PUSL1 THAP3 ARID1A RAB6B TWF2 ABCC5 PSMB2 POLR3GL ATP6V1F ICA1 SSBP1 PTN SLC12A7 TAF1A BDH1 CHD5 LTAP1 TAF13 SRPK2 CIART FBXL5 RHD GIGYF1 ING3 FCHO2 ING2 ANK2 UBP1 NAA15 CDH6 SRP9 APEH JAZF1 PTPRU CEP170

Column: 41467_2021_25186_MOESM5_ESM.xlsx-KDM5B-Unnamed_6
Caption: See also Supplementary Fig. 6 and Supplementary Data **4**  Supplementary Data 4
Genes (111): MIOS NASP SACM1L NCDN TMEM192 FAM76A BTF3 RBM33 ATXN7L1 SP4 TRIM71 EPHB4 INPP4B PLPP1 TIMP4 GMPPB TMEM234 TMEM60 RBM11 METTL14 UBE2J2 IVNS1ABP LNX1 GTF2I UBA6 AK4 ARV1 C1orf146 APH1A DNALI1 TRIM33 SLMAP FOXP1 OXNAD1 ICE1 PTPRZ1 MRPL47 PCP4L1 PRKCI FGFR3 SEC61G MIA3 RPS6KC1 PLCH1 EFNA3 RICTOR MRPS14 NPRL2 ID3 CDK18 S100PBP PTPRF AGL GPSM2 TNPO3 EIF2B5 CDK5 TAX1BP1 ACAP2 XRN1 EXO1 OSBPL9 TRAPPC11 SUGCT RBM46 CCDC13 OXSR1 ZNF684 DFFA VPS72 TTC4 WDR82 TMEM50A PLXNB1 ROBO2 SEMA5B VANGL2 MPC2 RPS6KA1 SREK1 CEPT1 GNPDA2 TAF9 PPP2R3A RWDD2B DHRS3 P4HTM CNPY4 USP42 SETD5 RCC2 PHF13 RPL9 PIAS3 DZIP3 GOLPH3 LRRC47 HNRNPD EPHX1 RABIF NAXE TBC1D14 EPB41 DTX2 ZBED11 ADH5 EPHB6 TRIM24 TPM1 USP33 DYRK1A

Column: 41467_2021_25186_MOESM5_ESM.xlsx-KDM5B-Unnamed_7
Caption: See also Supplementary Fig. 6 and Supplementary Data **4**  Supplementary Data 4
Genes (111): SDF4 RSRP1 C4orf46 POLR1F KIAA0232 CCDC51 DCAF8 NHSL3 EFNA4 DALRD3 SKAP2 CNOT10 SLC38A9 MTMR12 EPHA1 NDUFS2 GLMP NSUN2 WASF2 GPR27 CAP1 PSMD2 LRIF1 PPP1R9A LIN28A ZC3HAV1 AIDA LMBR1 TPR UBE4B NDUFB5 BTBD8 KIAA0319L ADIPOR1 PTBP2 MORC3 SKIL TRMT10A LGALS8 ANKRD28 NUCKS1 KLHL21 SMIM1 LAMTOR4 DCAF6 LDB2 PDGFA KLHL2 HIPK1 LUZP1 CEP15 NELFA PCCB AASS YWHAG FAM162A ACVR2B STXBP3 NISCH TYW3 CDK13 ZDHHC4 PRMT2 HUS1 HBP1 CRIPTO RALGPS2 SMARCA5 UBE2K BBX FRAS1 RAB13 CENPC ROR1 YTHDF2 FAF1 POLR3C SLC4A2 TMEM115 SDHB ATR RPL37 PTPN14 HIGD1A MRPL37 IP6K1 CASP3 LTN1 AFF1 NRF1 MIIP NFXL1 AFG2A RSBN1L SNIP1 SRRT TSEN2 MTMR14 TTC13 CA14 PIK3R1 FAM169A LSG1 CDC20 ODF2L SSR3 CDC42SE1 LEFTY1 CCDC28B AUTS2 PRDX1

Column: 41467_2021_25186_MOESM5_ESM.xlsx-KDM5B-Unnamed_8
Caption: See also Supplementary Fig. 6 and Supplementary Data **4**  Supplementary Data 4
Genes (111): ZMYM4 FAM20B WASL PPIE U2SURP RALA ZCWPW1 DENND4B ARHGEF2 RSBN1 DYNC1LI1 BET1 MTHFR SNX13 MKRN2 CBLL1 TMA7 PCNT TRAIP RWDD3 OSCP1 CERS2 HES1 SUB1 CACNA2D2 ZNHIT6 NUDT9 CADPS SPATA6 C1orf198 KPNA6 TRNT1 RAB29 RGS2 CRYZ WRAP73 METTL6 RBM47 SYTL1 DHX15 TMEM59 MDH2 UBE2H ATP13A2 CPE CTNNBIP1 TYW1 HNRNPA2B1 B3GALNT2 CENPF ANKRD50 UBXN11 TNIK SYF2 ANP32E NDUFAF3 PLCXD3 POC5 CRMP1 ARHGEF5 GMEB1 PBRM1 FASTK AP1S1 CCDC12 ETFDH NME7 UBE3C RCAN1 TCAIM NDUFB4 CCNB1 ALG6 PRPF38B SUMO2 ALCAM DEDD PTPN12 RNF115 CCNL1 EXOG SRD5A1 BRDT OGG1 ZNF12 NICOL1 PYCR2 SLC2A1 TESK2 FASTKD4 BROX APP AGRN STAG1 TTC14 IFT56 MAP3K1 IGSF9 NIPAL1 PSMG3 ATP2B4 POLR2H RBBP4 OTUD4 USP48 FLAD1 USO1 CD53 ZBTB48 LAMTOR3 ACSL1

Column: 41467_2021_25186_MOESM5_ESM.xlsx-SOX2-Members_of_the_SOX2_regulon_as_identified_by_SCENIC
Caption: See also Supplementary Fig. 6 and Supplementary Data **4**  Supplementary Data 4
Genes (40): RTN1 ZCCHC7 TTLL6 SYT5 DIDO1 ZNF589 FBXL14 IQGAP2 OLFM2 DTX2 PROSER1 SASH1 ZSCAN10 RBPJ LPL BTG1 CTSV PRR7 SEMA3A MYO1E ADGRL2 ID4 SYTL1 ZNF461 ADD2 EFHB PPP2R1B DGKZ ARHGAP22 CHN1 EPHB6 BEX2 NES CHST15 PCNX2 IGFBP2 TIMP4 SLC23A2 PIM2 TRIM60

Column: 41467_2021_25186_MOESM5_ESM.xlsx-SOX2-Unnamed_1
Caption: See also Supplementary Fig. 6 and Supplementary Data **4**  Supplementary Data 4
Genes (40): QSER1 CEP85 UBE2E3 ZNF652 ANAPC1 CASP3 EFNA3 SATB1 RASSF2 MOGAT1 MAX PRDX2 ZC4H2 ZNF75A C22orf15 TSC22D1 ZNF202 NSUN7 AK5 POU2F2 MICU1 BEND3 SLC39A14 FKBP4 N4BP3 LHPP QTRT2 DNAJB6 SERINC5 CAMKV PSIP1 SLCO3A1 PBX1 AUTS2 JARID2 PCBP1 PLXNC1 NKAIN4 PLP1 PRKAR2B

Column: 41467_2021_25186_MOESM5_ESM.xlsx-SOX2-Unnamed_2
Caption: See also Supplementary Fig. 6 and Supplementary Data **4**  Supplementary Data 4
Genes (40): FAM78B RRAGD ZNF219 NANOG PHACTR1 USP48 ABAT MPPED2 TRIML2 CAV1 RMND5A TET1 SNRPN MBTD1 YPEL1 NFIX SLAIN1 GBX2 BOC CADM4 GYG1 GPC4 AIPL1 PDE4B DNMT3B SMARCA2 USP44 GULP1 AR URGCP CLU C1orf54 CACNA2D2 ASS1 RNF4 CTBP2 EDIL3 BCL11A ATP10D FOXN3

Column: 41467_2021_25186_MOESM5_ESM.xlsx-SOX2-Unnamed_3
Caption: See also Supplementary Fig. 6 and Supplementary Data **4**  Supplementary Data 4
Genes (40): HESX1 NREP CD200 SALL2 FZD3 ETV4 MCF2L HES6 EGR2 GABRB3 LIMS2 GPRC5B GDPD2 INTS6L ZNF296 RNF103-CHMP3 LCLAT1 MTARC1 TLE1 REST L1TD1 CA14 PPP4R4 ATP1B2 ZER1 CDH6 NOTCH3 RAMP3 PTPRZ1 EPB41L1 MFAP2 RHOF FKBP5 INO80D NFE2L3 PIK3C2A CRMP1 GCNT2 PHC1 TNIK

Column: 41467_2021_25186_MOESM5_ESM.xlsx-SOX2-Unnamed_4
Caption: See also Supplementary Fig. 6 and Supplementary Data **4**  Supplementary Data 4
Genes (40): ATXN7L2 TMEM132B GPR19 PITPNC1 NNAT PHLPP1 FGF8 MYH10 LARP1B ETV1 SUSD3 KIF1A ARHGAP26 USP13 PARP1 DPYSL5 NPAS1 TUBB2B MAD2L2 ADAM23 BRINP1 PODXL SLC27A1 CKMT1A SLC16A2 JPH4 FHL1 LGI2 MSC RRAS2 CRIP2 UQCC2 SFRP1 BIK DPPA4 BEND5 PLPP1 KDM3A GRB14 PXK

Column: 41467_2021_25186_MOESM5_ESM.xlsx-SOX2-Unnamed_5
Caption: See also Supplementary Fig. 6 and Supplementary Data **4**  Supplementary Data 4
Genes (40): PRDM14 ARL4A STX16 ICMT DLGAP3 SEPHS1 JADE1 ZNF462 LRIG1 TMEM35A PIPOX CCNYL1 PTCH1 LFNG SLC6A8 DNMT3A F11R SULT2B1 KCNN1 GK PGM2L1 SLC35B4 CBX2 SOX2 PRMT8 BRSK2 TGIF1 ATF7IP TCF7L1 MYEF2 SEL1L3 PEX26 THBS2 LMO4 MAP3K1 ZFP57 JAKMIP2 LDB1 TMX1 GALNT3

Column: 41467_2021_25186_MOESM5_ESM.xlsx-SOX2-Unnamed_6
Caption: See also Supplementary Fig. 6 and Supplementary Data **4**  Supplementary Data 4
Genes (40): SLTM MSANTD4 SERINC2 SPMIP5 ELOVL7 GDAP1 LRFN3 RASGRP2 ITGA6 MB21D2 LRRN1 FBXO34 TBC1D16 TRIB2 HNRNPH2 STK38L FERMT1 PTPRS NPTX2 SNX11 SOX11 TTYH1 ZNHIT6 PCSK1N PTN SFRP2 FGFR4 ERCC6L2 UBD SGK1 HK2 MAP2 SLC44A1 CRIPTO PDZD4 MEIG1 PPP1R9A SMIM20 CADM3 SLCO4A1

Column: 41467_2021_25186_MOESM5_ESM.xlsx-HOXD4-Members_of_the_HOXD4_regulon_as_identified_by_SCENIC
Caption: See also Supplementary Fig. 6 and Supplementary Data **4**  Supplementary Data 4
Genes (36): GCOM1 SACK1G GSE1 TFAP2A VGLL4 HOXB8 HOXD1 OLFM1 H1-10 PAN3 GPR137B PLEKHA1 DAPK1 MSX2 PIAS4 VANGL2 HOXC11 TOB2 ABHD5 STK35 VPS13D LAPTM4B PTPRJ MAN2A2 ZMYM1 WDR86 PAPOLG CEP131 HOXA5 SCD5 ANGEL1 TSC22D3 NIPBL ACBD5 CSK DST

Column: 41467_2021_25186_MOESM5_ESM.xlsx-HOXD4-Unnamed_1
Caption: See also Supplementary Fig. 6 and Supplementary Data **4**  Supplementary Data 4
Genes (36): ZBTB35 PTPN21 MADD CA12 PABIR2 POU2F1 TMEM139 ZNF502 RNF44 KAT6B EP300 KIF5C DCLK1 IFT140 HOXC8 IDH1 ID1 GRHL2 GSTM5 CNOT6L BIRC5 TFAP2B TSC1 KITLG PHLPP1 LIN28A ILF3 EPHA6 GADD45G MESP1 HOXA1 VRK2 NPPA USP9X HOXB9 RAB11FIP4

Column: 41467_2021_25186_MOESM5_ESM.xlsx-HOXD4-Unnamed_2
Caption: See also Supplementary Fig. 6 and Supplementary Data **4**  Supplementary Data 4
Genes (36): PAIP1 ZNF532 ASXL1 CTNNA3 FBXO32 SKAP2 OSBPL7 DCUN1D4 SACK1F PAFAH2 LYPD6 BDNF LRRC2 SATB1 RGS12 ZNF609 SMAD9 CLIC5 ZNF41 NFIL3 PTBP2 HOXC6 VMA21 HOXB13 DUSP6 DCAF6 NGRN SPTAN1 MVB12A EFCAB11 CYP1B1 CCNF MXD3 C21orf91 HOOK2 DES

Column: 41467_2021_25186_MOESM5_ESM.xlsx-HOXD4-Unnamed_3
Caption: See also Supplementary Fig. 6 and Supplementary Data **4**  Supplementary Data 4
Genes (36): SPATA1 LEF1 TMPO ASPM CNNM4 SRCIN1 LYSMD4 MTFR1L BAHD1 EIF2AK2 LAMB2 CBX6 PIF1 TNFSF11 TACR1 ANKRD28 JMY ITPK1 SACK1D SCN1B HOXC4 HMX1 ARID5B CAPRIN2 SMAD4 SHROOM4 SLC25A12 HOXB2 MAD2L1BP PSD3 BICDL2 CALCA ACSL3 ANP32B TMEM60 BAZ1B

Column: 41467_2021_25186_MOESM5_ESM.xlsx-HOXD4-Unnamed_4
Caption: See also Supplementary Fig. 6 and Supplementary Data **4**  Supplementary Data 4
Genes (35): GRHL3 ADNP INTS6 LOXL2 STRN CACHD1 BTBD7 DLX2 RARA BAIAP2L2 SMAD6 FEM1C GPR37 FOXI3 KIF11 NEK7 ART5 GAS2L3 PRICKLE1 PHKG1 COL25A1 MSX1 KIF1A SHB SPINT1 WNT5A SPSB4 HUWE1 ERBB3 REC8 CREBBP ETV2 GNMT HOXB3 LIPG

Column: 41467_2021_25186_MOESM5_ESM.xlsx-HOXD4-Unnamed_5
Caption: See also Supplementary Fig. 6 and Supplementary Data **4**  Supplementary Data 4
Genes (35): HIC2 WNT3 RAB11FIP1 ITGBL1 PRKD1 LTBP1 CCP110 TEAD3 IRF7 HOXB4 PTPRG RBM47 USP24 RNF169 MAP2K5 RHOV ARID2 NFKBIB KCTD1 TBX3 EVX1 ID3 ZNF518A UBE2H ATP1B3 UNC13B ALAS2 BAZ2A PPP1R13B HOXD10 SEMA6A ELF3 ALMS1 ARRB2 ELOVL6

Column: 41467_2021_25186_MOESM5_ESM.xlsx-HOXD4-Unnamed_6
Caption: See also Supplementary Fig. 6 and Supplementary Data **4**  Supplementary Data 4
Genes (35): TNRC6A PIK3C2B KCNS3 ZBTB14 ENO3 ELAVL4 DPYSL3 ZNF223 PLCH1 GZF1 PABIR1 MYO16 TYRO3 TAC3 AAK1 RAB1A PBX2 FAM181B HOXB5 BMP4 PLEKHA2 FGF4 KLHDC10 PIAS1 TMEM94 ARHGEF9 SLC25A4 ZBTB40 HOXD9 LIMCH1 HOXA10 PFKM PRICKLE2 FABP7 DENR

Column: 41467_2021_25186_MOESM5_ESM.xlsx-HOXD4-Unnamed_7
Caption: See also Supplementary Fig. 6 and Supplementary Data **4**  Supplementary Data 4
Genes (35): DDX6 GCNT1 MYO5A GALNT6 HES7 GLCE PDLIM3 SLC16A2 SALL1 HOXB6 KMT5A TEKT2 AKIRIN2 CDK18 WDPCP LLGL2 CDX1 DCAF5 MCF2L EPHB3 ID2 HOXA9 SLC25A26 BEND4 NFKBIL1 NAB2 BPGM RASIP1 FBLIM1 ABLIM1 RELA NCOA2 HOXD8 PANK2 C2CD4C

Column: 41467_2021_25186_MOESM5_ESM.xlsx-HOXD4-Unnamed_8
Caption: See also Supplementary Fig. 6 and Supplementary Data **4**  Supplementary Data 4
Genes (35): HOXB7 SPHK1 RYBP CYP1A1 CDX2 FAM149A STAU2 TSTD1 GPAT3 FIZ1 LZTS3 KIAA1217 SENP2 BRAF USP34 HOXD4 HOXA3 MAT2B ATRNL1 RARG TM7SF2 SORL1 CCPG1 TCF20 ADGRB3 PALM SLC6A15 KAZN JDP2 MCUR1 AGO4 KIFC3 NT5M PSAT1 NAP1L3

Column: 41467_2021_25186_MOESM5_ESM.xlsx-PBX3-Members_of_the_PBX3_regulon_as_identified_by_SCENIC
Caption: See also Supplementary Fig. 6 and Supplementary Data **4**  Supplementary Data 4
Genes (134): CCNH TPM2 DNLZ SEMA5B TXLNG FNBP1 BCL3 EML3 HYOU1 PHF23 PIEZO1 GOLGA3 ADGRL2 IL6ST PPP1CC AP3S1 GSS MXD4 SAMD8 XPO6 DCTN1 SPRYD7 ARL6 EVA1B LIMD2 S100A10 CABLES1 CDK16 FBXL7 SAMD4B BCAS3 RFWD3 LOXL1 UROD LEF1 TFB1M TSC22D4 ABHD14A-ACY1 PBX3 SAXO6 RALB CD151 ICMT ATP2B4 XYLT2 SPMIP8 IKBIP FAM3C AMIGO2 SMAD9 MEGF9 CSNK1G2 IMPDH2 BZW2 FARP1 RNF114 SERPINH1 LRRFIP2 RAB8A EIF3J GTPBP1 SYT3 UNC45A RABGGTA NAGLU TMEM50B IGF2 OSBPL6 CERS1 SLC16A3 KANK2 MBD1 UTP6 GFER CCDC138 NPAT KIAA2013 TMEM167B TRABD TIPRL BCKDK MAPK9 ISM1 LGMN CEP15 COPB1 ZNF703 BAMBI ZNF706 RTN4R B4GALT3 BRF1 AKAP13 TAP1 ARFGAP3 MAN1A1 FARS2 RAB2A C11orf24 TCFL5 L3HYPDH EVI5L ING5 AKR7L GATB SPHK1 PSMB3 SIPA1 NFKBIE TMBIM1 CS SDC1 ATN1 RUVBL2 PIK3AP1 CCM2 HAUS7 ZNF496 P2RX4 FAXDC2 KDR NDFIP1 OPA1 SMC4 PTK2 UHRF2 STIM2 NUDT16 TIMP3 ENO4 HS3ST3A1 CHST12 WDR81 DHDDS

Column: 41467_2021_25186_MOESM5_ESM.xlsx-PBX3-Unnamed_1
Caption: See also Supplementary Fig. 6 and Supplementary Data **4**  Supplementary Data 4
Genes (134): CYB5R3 C14orf132 TSPAN4 QSOX2 DUSP16 ROCK1 ZNF124 LGALS1 CSNK1G3 CTDNEP1 TMEM231 SLC40A1 DNAJC15 LEPROT USP46 LRCH4 HTT TOP1MT ASNS DYNLT1 KAT8 CNOT8 ADGRA2 PTMS ZFP36 CADM1 MFSD11 MTHFR COMT APPBP2 PICALM AGPAT4 TSPAN2 SPATA2L SLC30A7 RPP40 IDH2 KANK1 HIF1AN PPP2R2B PLPPR2 ADAMTS9 CAPG EMC2 NR2C2AP SCML1 B4GALT4 ERGIC3 MAPKAP1 SCYL1 IMPDH1 ORAI2 HIC1 SEMA6D YWHAH TEX30 SVIL BMP7 CLDN11 ARL13B MRPL23 USB1 APEH NECTIN2 TVP23B RPL29 CTDSPL MZT1 CACUL1 DPAGT1 CHKA ATP1B1 WDR13 SPON1 TMEM184B C1orf174 SRGAP2C CSNK1D PDIA6 D2HGDH OSTC TTYH3 PPP2R5D PIP4K2B URB1 PIM3 HEATR5A STRA6 JAG1 SPAG9 TMEM39B STAT6 ZNF414 ETFB SMARCD2 BCAP31 VCL AGPAT1 NEK1 CNOT9 MDM2 STAMBP NCOA7 PLEKHH3 CCDC107 AEBP1 MAZ SLC4A7 MBLAC2 TMEM50A TNC KLF3 ELOVL1 HDAC7 GFPT2 TBXA2R RCN3 SYCP3 ORAI1 BIRC7 TAGLN2 CCDC3 EPS15L1 SUB1 SDHB NPHP3 CXCR4 PRRX2 FLYWCH1 NUMB ERBIN CTIF SH2B3 STX3

Column: 41467_2021_25186_MOESM5_ESM.xlsx-PBX3-Unnamed_2
Caption: See also Supplementary Fig. 6 and Supplementary Data **4**  Supplementary Data 4
Genes (133): CTPS1 CEP170 ARHGAP5 EEF1A2 ADAM17 PISD MAFF ARL5A SMOX BPGM PANK4 VAPB BAG3 NTMT1 CALCOCO2 SMYD2 THRA ZFAND5 TOLLIP HPF1 USE1 GABARAPL2 BORA DLST QTGAL NDUFS8 PHF20 OPTN MARK4 CNPY3 GMPPB COL4A2 SETD3 BLVRB WFS1 EPB41L2 EMD ZNF823 OLFM1 ZC2HC1A TSPAN5 UBE2D4 ZNF618 LIMK1 RADIL MYBBP1A SHARPIN ABCB6 SMURF2 PTTG1 MYO5A OLFML3 NAA50 BPHL EIF5A THRB ADAMTS10 CSRNP1 CLIC1 PGM1 KMT5A KGD4 FAM114A1 NME1-NME2 MTOR SLC39A6 KHDRBS1 HPS6 DEPTOR SEC63 DUSP7 PCYOX1 VAT1 ACOT9 CFAP45 SOD1 EI24 TAOK2 CNTFR POLR3G SEC14L1 TNNI3 PAFAH1B2 CASP6 ATXN2 CYP51A1 CCT2 CRELD2 APBA2 PLAU CNN3 ATP13A1 TGOLN2 TMEM263 TGFB1I1 PRMT2IP GALE MYDGF PTDSS2 EIF5A2 CDK4 TRPV2 ATP13A2 ATF7IP HSPB1 DDHD2 SMCHD1 DNAJC21 SLC22A3 ARL8B CIB1 PSMG1 COPB2 MAGED2 SNU13 EED TUBA1A ALS2 NDRG4 ZNF276 GGNBP2 APLNR ENOX1 PPFIBP2 DPYSL3 HINT1 GAPVD1 ABL2 PAM16 MTPAP RRAS BCL2L13 FRMD8

Column: 41467_2021_25186_MOESM5_ESM.xlsx-PBX3-Unnamed_3
Caption: See also Supplementary Fig. 6 and Supplementary Data **4**  Supplementary Data 4
Genes (133): MEF2D IER5L DUSP1 NUDT7 UNC5B FLOT1 PFN1 RNF144A TTC4 CTDSP2 DACH2 LACTB NUDT2 ZBTB40 STUB1 MRPL34 C17orf67 FBXL3 RASA3 WDR5 KLHL15 HAND2 LYPLAL1 ZNF771 GLRX3 SLC39A13 TWF2 ACTR1A C5orf15 ARL6IP6 IGF2BP1 CDH11 BARX1 TCF25 ARHGAP29 STT3A BCLAF1 JDP2 KIF1B TMSB10 IER2 NECTIN3 RNF121 SCAF1 ATXN3 ZFPL1 PHTF2 BACH1 MAP3K7 WDR1 ATP1B3 ACTB ANKRD9 RAPH1 C1QTNF6 TMEM38B NADK2 NINL TAGLN ALDH2 NQO2 HYAL1 AATF VRK2 ALG12 SOD2 ARSI SDAD1 TOP1 RFK CD81 GNAS PEF1 FBXO33 CORO1B ENDOD1 AP2S1 TGFB1 FLII ACTG1 STARD3NL SPEG G6PD IMPA1 NR1D2 CAPZA1 ZNF558 HGH1 TUBA1C TMEM120A POLRMT CAP1 FH UHRF1 PPP6R1 FAM86B1 CDC25B POLR3H CCND3 SLC25A30 SOAT1 KCNMB4 PLD1 VCF1 CCDC92 DYRK1A PPDPF ST8SIA2 ZHX1 CNP MORC2 EIF4A1 MTMR14 LAMTOR3 NMT2 CRY1 GOLGA7 LARP1B H2AJ SNCG RHOBTB3 SLC35E2B SZRD1 TCAF1 SS18L2 TSPAN3 FMN1 BRCA1 SHCBP1 DSC1 TNPO1 RNH1 TSHZ3

Column: 41467_2021_25186_MOESM5_ESM.xlsx-PBX3-Unnamed_4
Caption: See also Supplementary Fig. 6 and Supplementary Data **4**  Supplementary Data 4
Genes (133): ATP23 TGDS KAT2A ETV2 PDIA4 EMC3 SLC9D1 RAB5A P4HB IQCK RHOBTB1 JADE1 IFT25 CCDC124 NUMA1 NKX2-5 HEBP2 KIAA0753 TGFB3 CAST NFYA FHL3 LMF1 ADAM23 NFX1 BRI3 RRBP1 HABP4 DAB2IP BRI3BP DGKE GAN BTG3 CDC27 CORO1C ARPC5 TMEM14C MEIS2 LHFPL2 MRI1 TRIM8 PARD6G IFT57 UCKL1 TBX20 ITSN1 EXOC2 TBL1XR1 PPARA NTAQ1 ST3GAL4 LRFN4 MORC4 OSBPL8 ASCC2 SLC39A2 NT5DC2 HRAS ITPA B9D1 PTPRS SRSF12 VKORC1 ATP8B2 SESN3 IMMP2L DDX52 ATF5 VPS35 DLG1 HSPBP1 ESD FXYD6 TCOF1 RNF126 EIF3D TNFRSF1B BRD3 CDR2L L2HGDH ACO2 EFNB3 MACROH2A1 HYAL2 ZNF764 FHOD1 SPOP RAB8B B9D2 SPSB1 NID1 TPCN1 LMF2 PARP11 GNA14 DERA EIF4G3 QTRT1 RCOR1 SPCS3 NELFCD STX1A DOK1 CCSER2 RMDN1 SNRK USO1 OSBPL1A SDC3 CEP57L1 RAB28 DDX20 ALG2 ACVRL1 RBMS1 CREB3L1 DNAJB14 NAP1L4 TMED5 PPP1R14B ZNF511 GYG1 EMP3 DLC1 ASB3 SACS PLTP EGFLAM DEGS1 SNAI2 RSU1 PEAK1 FARSB
